Paper: PMC5090361
Source: Rummagene, which extracts columns of genes from supplementary tables. Genes are given as human symbols even where the study used another organism, and not in the table's order.

Column: srep36185.nxml--Gene
Caption: in a CFX Connect instrument (Biorad, Hercules, CA). The primer sequences used are included (**Table 1**)  Primers used in the qRT-PCR analyses in this studyβ-ACTINCATALASEGSTM1GSTP1IL-6MCP-1MMP-7NQO1RANTESα-SMASNAILSOD1SOD2SOD3TGF-βTNF-αKeap1Nrf2NGALKIM-1
Genes (13): CCL2, CCL5, GSTM1, GSTP1, HAVCR1, IL6, LCN2, MMP7, NQO1, SNAI1, SOD1, SOD2, SOD3
